Source: Rummagene, which extracts columns of genes from supplementary tables. Genes are given as human symbols even where the study used another organism, and not in the table's order.

Genes (15): ABCB1, ABCC4, ABCG1, ABCG2, BCL2, CYP2C8, CYP3A5, FANCD2, FGD4, FZD3, GPX7, OPRM1, SOX10, TRPV1, XKR4
Column: v1.xml-Table_2-Gene

Paper: PMC9310052
